Paper: PMC11497678 (part 1 of 4)
Source: Rummagene, which extracts columns of genes from supplementary tables. Genes are given as human symbols even where the study used another organism, and not in the table's order.

Column: ALZ-20-6205-s006.xlsx-Sup_Table_2A-Names
Genes (1304): ADIRF CSTA CAPG SLC6A1 LRP1B SFRP4 IGSF21 TFPI PCDHGC5 FOLR2 UBE2L3 PTPRR HEG1 ADGRB1 C5 ADA2 IFNAR1 MT1X ITIH1 MMP17 ADGRG1 A2M SIGLEC5 SIL1 SELENOP SHISA8 SYT7 ADAM22 ST6GAL2 OMD FTH1 SUN3 HYAL1 CA1 ACTG1 LSAMP PON1 PTPRJ LCAT EPHB6 TGOLN2 LDHAL6A TCN2 CLSTN1 C16orf89 MT1A ICAM2 RGMA BLMH B3GAT3 S100A6 C2 SCGB1A1 LGALS1 MT3 TWSG1 MT1F C1QTNF5 ATP1B1 PROCR CBR1 STMN1 HAPLN2 TXNDC5 IGF2 HFE OLFM2 PLXDC1 GLOD4 STX12 KRT12 AQP4 CDH13 CHGB TEX15 HPX LGI1 CDH4 KIAA0319L PAMR1 FBLN7 FAP PRSS2 MAPT SULF2 NUCB1 SCG2 MEGF10 COL28A1 PCSK1N CXCL16 CDH22 AFM CD5L DCN CDH8 CYTL1 PLEKHB1 TMCC1 KDM2A FAM20C NXPH4 ERP44 CD59 TK2 CDH15 PTPRM NAXE EXTL2 ADAMTS2 SEMA6A GPNMB ADAMTS1 ACAN FOLR3 CCK VWC2 MAG ADAMTS8 GALNT10 LRRN1 LGMN CSTB DPP6 MYDGF LAMA2 LAMP1 CTSK GBA1 FGA GNS FRZB PRELP AP2B1 TMEM132C CADM3 CPE PRKCSH ENTPD6 METRNL VCAM1 NDRG4 CPN1 XPNPEP1 GPR37 APLP1 DNAJC3 PLTP LRP1 SF3A1 DLK2 PCMT1 CTSB NTRK3 CSF1 ADGRB2 CANX CHI3L2 GOT1 VASN SHISA4 PRDX1 MSLN PHLDB3 DAG1 RNF13 POTEI LINGO1 NPTX1 KIT ACE APOA2 PLXDC2 OSCAR RMDN3 F5 F13A1 TALDO1 RTN4R SH3BGRL3 BGN SLITRK5 ERAP1 DKK3 FKBP2 TIMP2 C6 SMPDL3A TMEM132D YWHAZ NPTN PDGFRB VMO1 SEMA4D TNNC2 NRN1 RGMB HPRT1 PODXL2 IGLON5 TMEM132E ESD DOCK10 ADM CHL1 DTD1 CTSA RIDA MASP1 TXN JCHAIN TGFBR3 CXADR EMILIN2 ATP6AP2 CD55 APOA4 SPINK1 NBL1 CTSS RTN4RL2 SLC39A12 DDB1 FGFR2 PALM DSC3 UCHL1 FCGR3B S1PR1 TUBA1C SCRG1 GALNT6 CALR GALNT7 GPC4 JAM3 YWHAB LRG1 PCDH7 SEMA7A ARMH4 SEZ6L2 SEMA6C CCER2 PPIAL4A PPIAL4E SHISA7 CKB WDR11 ZP2 MOG CDH2 LRIG2 VNN1 CACHD1 PGLYRP2 ACTC1 METTL18 CRISPLD1 APLP2 BSG ANGPTL2 CA4 HSPA9 DLST CXCL12 ADGRB3 GGH LAMC3 ATP6AP1 STK31 CLIC4 DDAH1 FITM1 MAN2B2 SHISA6 MB SIRPA EPDR1 CELSR2 C1orf56 MDH1 SCG5 CST6 B3GNT2 ORM2 SERPING1 SPOCK1 C1RL ACACA OMG SH3BGRL MELTF MLEC LAIR1 FCGR2C TPM2 CFHR3 S100B TIE1 KRT25 ITIH3 APOD NPTX2 OLFML3 NLGN2 IGFBP7 C4BPA TMEM132A CHIT1 AMY2A TMEM25 ART3 SOD1 DEFA1 MAN2A2 LDHA C1QL3 PCSK9 UQCC4 CLN5 CACNA2D2 COL1A2 ST8SIA5 ULBP2 GGCT WFIKKN1 PCP4 COCH DEFA3 COL12A1 PDGFA SCN4B MSTN ECM1 DPT ACTA2 QDPR ELN CFL1 KRT18 PRCP HBB LRTM2 NECTIN1 PCDHAC2 NPPC LCN2 CD320 CUTA PPIAL4D CD9 NSF CALM1 HSPA6 SEMA4B DBI TMPRSS13 PILRA CTSD RAD23B ABCA2 TIMP4 PTPRZ1 CNTN3 VAMP1 HRG PTPRS IL1RAP VTN COL18A1 B4GAT1 ANPEP THBS2 CA11 RNASE1 ERBB4 CHI3L1 VAPB IGFBP3 FGFR3 HPR MT1H SERPINA4 ECM2 HLA-G S100A4 EPHA10 ALDH1A1 NPDC1 CHRDL1 KRT16 APOL1 RNASE4 ADAMTS4 TNFRSF21 PTPRT POMC HSPA13 SIGLEC14 GAP43 COTL1 SCG3 PLXNB3 RAB35 CDKL1 EFNB1 XAB2 PGK1 GFRA2 AGRN PCDH1 HBA1 MFGE8 CHRD LOC102723407 VWF SLC39A10 DGCR2 SMPD1 SEMA3B HSPB1 MRC1 VAMP3 CLSTN2 MEGF9 PRKAR1A HYOU1 VSTM2A LAMA5 WDR1 LSR XXYLT1 KRT28 PLGLB1 MGAT3 IGSF1 PLD5 EPHA7 PROS1 ACYP1 UBQLN4 APOC3 SERPINF2 MT1G MIF CPB1 DNER SEZ6L AJAP1 LY6H TMED4 NSG1 CDH1 SPRING1 GNPTG LAMA4 C1R GLO1 ALDOC MESD LYVE1 RBP4 PRDX4 NCSTN SLPI INPP5D ABHD14A CYRIB PROZ KITLG ANXA5 HEXB B4GALNT1 BST1 MAN2A1 CST3 TRIM3 FUCA1 A1BG COMP CDH5 B4GALT1 COL5A1 NUTF2 ENO2 NEDD8 NRP2 CHGA UNC5C RTN4RL1 OPTN CGREF1 APP YWHAE COL15A1 MERTK BGLAP MDH2 COL14A1 OGN MATN2 TNXB SIRPB1 PRDX2 CD81 ACTG2 TAFA5 CTSZ FMOD SOD2 EGFR PEBP1 FN1 CDH6 NAGA NPC2 PLD4 CD109 PPT1 CRYM COL6A2 FRRS1L KRT24 METRN UBE2V1 C1QTNF3 TUBA1B APOC1 CNTN1 VAT1L HSPA5 EFEMP1 SRPX BTD GNRH1 PLBD2 EFEMP2 SKP1 SQSTM1 C7 SELENOF ACTB DCC YWHAG MINPP1 CHST8 PPP5C SMOC1 CHST12 TMED7 THBS1 DDR1 GC CTSF SHH CADM2 TAGLN3 CHST10 JAM2 MXRA8 NPY LRP11 CPN2 ST8SIA3 SOD3 SERPINA3 SEMA6B DES MMP11 RAB1B COL1A1 CBR3 LAMC1 LTBP4 SLC3A2 LAMP5 POSTN SPOCK3 CEMIP PREP SORCS2 GRN GABARAPL2 LRP8 COL6A3 CTSV ENDOD1 WFIKKN2 KRT2 STMN2 NCMAP SYT1 PRRG1 CCN2 MANBA PRSS1 PGRMC1 SCUBE1 PCOLCE GDI1 FBLN5 KCTD12 MT2A CLMP POTEE PCDH9 HDHD2 PVR VSIG4 TIMP1 ESAM HSPA8 B2M PRAP1 NLGN4Y RAB1A TPD52 MCAM TRHDE ENPP6 GMFG C1QC CSF2RA SERPINC1 VIM ANXA2 PAPLN LOC102724971 ROBO2 RECK SNCG CLASRP EFNA1 TAC3 NENF ITIH2 RPS27A BCAM F10 GAS6 GPLD1 IGFBP4 PSAT1 EMILIN1 PLGLB2 APOB CEND1 PRRT3 KLK11 HAPLN4 PDIA3 NELL2 DMXL2 CBLN2 FOLR1 YWHAH SERPIND1 GZMH CETP ATRN SAA1 LMAN2 HGFAC NICOL1 APOH NCAM1 SCUBE2 IGFALS AHSG GALNT17 DIPK1C GALNS FCGR3A ICAM1 C1S MXRA7 BCHE NID2 GANAB SORCS3 ACHE TUBA1A SELPLG PLD3 MAN1A2 OAF GDA TBCA NDRG2 FCGBP CTSH TYRO3 ACTA1 NDST1 PIK3IP1 NTRK2 NRXN3 LRRC4 SEZ6 SERPINA5 ACYP2 CRISP3 TTR EXOC3L4 CNTN4 MEGF8 F9 CFP PTPRK MGAT5 NEO1 PGLS CRTAC1 CDH9 NFASC PITHD1 GRIA4 SELENOM CHID1 C9 C1QA PKM CPAMD8 VAPA CDH11 ICAM5 PDGFD CDH3 FBLN2 IGFBP2 SLIT1 RNASE6 EMILIN3 GSS DMKN UACA PLXNB1 CAMK2D SERPINE2 FSCN1 PGK2 LAMB1 ALB CAMK2A AMY1A GASK1B FKBP1A ANXA1 EFNB2 ISLR2 ENPP4 SORT1 NLGN4X FREM2 DRAXIN HSPE1 RNASET2 CYCS CADM1 HJV AMY2B IL6ST ITM2B GSTO1 CD248 EIF4G3 EPHB2 NRXN1 NLGN1 GALNT1 UBA52 THY1 ADGRL3 SERPINB1 PCDH8 JAG1 GRIA2 ICOSLG ADAM11 NUCB2 CD93 SST APOM TGFBI LDHB SBSN ADGRL1 KLKB1 NEU1 GAPDHS PPIAL4C USH2A MGP CENPF AZGP1 FBN1 CLEC3B CBLN4 CANT1 NPM1 WFDC1 PLXNB2 LMAN1 NEFL SLC5A5 KRT5 SERPINA6 TNC CD163 HABP2 CPD CCL14 PLS1 CACNA2D3 EPHA5 EFNA3 CHST15 PLXNA2 LRRC4B HAVCR2 PCSK2 AXL LGALS3 SERPINA1 AP2A2 GPC1 FAIM2 FBLN1 WBP2 NRCAM UGT8 CD44 ADAM10 NPEPPS EFCAB14 FAM3C PCSK5 DCBLD2 C4A PGAM1 VGF PCDH10 ORM1 SPINK6 CTSO TXNDC17 C8A AMBP UBB BMP1 FUCA2 CTBS CFI SLITRK4 MMRN2 OLFM1 VAMP2 DPP10 CARTPT MIA FETUB PNOC HS6ST2 A4GALT ADAM23 SIAE FAT2 ANG PAM TPI1 SYT2 SPARCL1 COL4A1 CD200 IDS FLNA PPIB LAIR2 APOF NXPH1 OPCML F13B SERPINI1 TGM4 FGFR1 CFHR2 SHISA5 LFNG SERPINA7 CPB2 MFRP KRT10 LTBP1 SCN2B CCDC126 LIPA STC2 CNTNAP2 MYOC ST6GALNAC1 HK1 SPON2 DSC2 NTNG1 MPZ PARK7 HEXA CFH RTBDN OXT RELN QPCT HTRA1 ANGPTL7 EFNB3 FSTL1 DNAH5 CDH18 FAM174A CPVL CDH7 LYNX1 GINM1 CTSC IGFBP6 TAGLN KRT6B POMGNT1 SPARC SMPDL3B GSTP1 COLEC12 GAA SERPINB6 ALDOA PRRT2 EPHA4 RCN1 LTBP2 GPX3 ATP1A2 CPQ SGCE LGALS3BP CDH10 LTF PRSS23 APOA1 GFRA3 PLXNA1 TMSB10 ITM2C MAN1B1 FCGR2A PDYN SLITRK3 CHAD GOLM1 GOT2 SLITRK1 GPI PTGDS CEL PCDHGC3 HP L1CAM APCS NEGR1 IL1RAPL1 CD14 ROBO1 CAMK2G PLOD1 DPP7 THBS4 RCN2 SNED1 IMPA1 FGG UBC HSPG2 PRNP CFHR1 STMN4 SPP1 TPBG ATP1B2 EXT2 GALNT18 ENPP2 VSTM2B TNFRSF12A P4HB COL3A1 TREM2 UNC5D CA2 C1QTNF1 RNASE2 GPR37L1 TMSB4X SEMA3G PRDX5 HLA-DRA CNR1 LYZ SERPINF1 UBQLN1 PSAP CRABP1 PCSK6 KRT27 FGB TPST1 S100A7 GMFB ADAM9 DLD SERPINA10 TNR CLEC11A BLVRB BDNF PVALB IL18BP SDF4 PTPRN COL4A2 CALML5 PCDH17 SIRPG IGLL1 APMAP KIAA0319 LUM OLFML2A CNTN6 GSR ITIH4 RARRES2 ASAH1 NPTXR ATF6B C8B HSPA2 CADM4 PLG SEMA6D C4B COL6A1 GLRX ARHGDIA CRELD1 PTPRF ECRG4 TFRC CBLN1 PEBP4 ARSA KNG1 TPP1 FGL2 QSOX2 PRG4 KRT1 PCYOX1 FXYD6 ADAM28 CFD ASPH EXT1 ADAM15 EDN3 SAA4 TMSB4Y MT1E SPOCK2 CD99L2 CSF1R SEMA3F FRMPD1 IFNAR2 SORCS1 GLG1 LDHC DCD GDF11 PPIA ISLR BPNT2 PBXIP1 MARCKS GLDN ITGBL1 LAMB2 DSG2 KIAA1549L SLC38A10 PTN CACNA2D1 PENK RELT SPINT2 CPM LRRTM2 FSTL3 UNC5B TMEM132B PLOD3 VWA1 CRB2 PTPRD AGT SHBG LBP MGAT2 KRT9 NRXN2 GM2A STAB1 SNCA CHST3 KRT26 SSC5D FAH HYI C1QB C8G GOLIM4 MSN KRT14 FURIN PGAM4 PI16 FAM234B FABP5 TMEFF1 NID1 CNTNAP4 DNAAF1 GSN DDT GDI2 GPR158 PGM1 NOTCH3 CAT NRP1 IGF2R ACP2 PIANP MDGA1 MT1B MIA3 SEMA3C MGAT1 PEPD C3 MAN1A1 PZP HSPA1A IGSF8 CNTFR TAC1 SPINT1 IGLL5 PPIC AKR1A1 NOTCH2 HBD GAPDH TAFA2 LILRA2 HSP90B1 QSOX1 C1QTNF4 AGA SORL1 ABCB9 MDN1 SPON1 CBLN3 ZNF648 ITGA7 MRC2 UBQLN2 POFUT4 PPIAL4G DIPK2B CD99 SEMA3A PLA2G15 WFDC2 NTM CSPG5 CSPG4 PON3 CNTN2 SELENBP1 SCN3B CLU PDGFB CNTNAP5 GALNT16 SEMA4C VCL SRGN MAN1C1 MDK PIGR BASP1 GRB2 CNDP1 CFB AEBP1 FCN3 F2 PTPRN2 ITIH5 B3GALNT1 PDIA4 KLK7 LCP1 VCAN PGRMC2 B4GALT5 PDIA6 RBP3 TMEM59L NLGN3 MANSC1 B3GNT9 NGFR GALNT13 HS6ST1 PFN1 MFAP4 CALB1 SUSD5 NCAN FSTL5 MDGA2 MST1 GNAS F12 BCAN C11orf87 CTSL CALY ENPP5 CA10 ABI3BP APOE PRDX6 F11 MANEAL HS6ST3 PTPRG POTEF CP CTHRC1 CLUL1 GALNT15 TATDN1 CAMK2B SELL NQO2 ATOX1 NRGN XYLT1 FAM171A1 TF DNASE2 NELL1 PCSK1 TPM1 FSTL4 NCAM2 KRT222 LAMP2 HBZ PROC ALCAM GOLM2 TKT SEL1L YIPF3 KLK6 CLIC1 CLSTN3 NAGLU MMP2 ACTBL2 FABP3 RTN1 S100A1 GALNT2 CALB2 ENO1 FAM20B APOC2 MMP14 IGFBP5

Column: ALZ-20-6205-s006.xlsx-Sup_Table_2C-Names
Genes (1274): EFNA1 LCN2 DPP6 F9 CD55 ANG CNDP1 SPINK1 FAM234B PCYOX1 SELPLG RIDA ERBB4 MT3 DGCR2 CHGB CSPG4 APMAP DAG1 CLEC3B KRT2 TATDN1 LRP1 GLOD4 PEBP4 PGAM1 GC THY1 NOTCH3 RGMA SEMA3F MB STMN4 MFGE8 MT1B IGFBP6 ST6GALNAC1 PTPRS CBR3 PTPRT EIF4G3 CFD AMY2A RBP3 TMEFF1 CLU UQCC4 EXOC3L4 TMEM59L FBLN1 MELTF S100A4 GABARAPL2 PLOD3 SIGLEC5 CHRD ITM2B DPP10 CANT1 LY6H SERPINF1 KRT1 ROBO2 FAM174A CLIC1 CD59 PENK JAM2 GPI ACTG1 LCP1 B3GALNT1 TGFBI NEFL PKM CFH SPINT2 LBP FGFR3 ATP6AP1 TAFA5 PLBD2 ITIH2 FBLN5 CLSTN1 MIA MDN1 ASAH1 S1PR1 CTSA IMPA1 PCSK1 MEGF9 PREP SHISA6 ZNF648 SEZ6 UNC5B ADAM9 VASN MCAM SELENOP MT1F DNAAF1 OLFM2 DMKN NPTXR SPARC UBA52 PEPD LDHB SPOCK3 MMP17 MAN2B2 NTM ADAMTS1 GAPDH WFIKKN2 BST1 LIPA ULBP2 ERAP1 CACHD1 SIRPB1 MAPT CFI PTN ENDOD1 RECK ANPEP FUCA1 TK2 MDK MASP1 GALNT2 CTSV HEPACAM GLDN ANXA1 NELL1 GMFG DPP7 TMEM132D DDR1 HBB NRXN3 GALNT18 FITM1 AZGP1 SPRING1 GALNS LTBP2 SERPING1 DNAH5 B3GNT2 LAIR1 CHID1 NID2 PPIAL4D MMP11 APOD PDIA3 STMN2 ARSA EPHA5 APOL1 SORT1 RNASE4 C1QL3 TFRC LSAMP CTSL CFHR3 CPM TIMP4 PPIAL4A PDGFD CRELD1 CCN2 VIM FGB SPON2 MSLN NAGA THBS2 PRDX2 QSOX2 SPOCK1 CTSK HEXB OPTN OLFML2A FRMPD1 UBB HSPA8 SHISA5 BMP1 RNASE2 LRRTM2 PTPRK CCER2 MGAT1 IGLL1 MAG SIL1 PRRT3 LRRC4B ACACA B3GNT9 TIE1 SEMA6B CSF1 ADAMDEC1 RBP4 COL6A3 GALNT16 PBXIP1 PRDX6 FAM20C RNASE6 SELENBP1 INPP5D EXT2 SIRPG FGL2 HFE SEMA6D C1QA FCGBP APOA2 PDGFB CDH18 FSTL4 NLGN3 LRP1B ATRN CACNA2D1 ACHE IGSF1 IGSF21 EFNB1 YIPF3 STC2 IGF2 IGF2R TCN2 SEZ6L2 UBQLN2 GLG1 STMN1 CTSF SPP1 CHST10 CA2 QPCT SHISA4 ADAM15 TGFBR3 PFN1 ZP2 HRG MAN1A2 MSTN COMP BSG FKBP2 GGH LGI1 CNTN4 SAA1 CAPG PILRA ERP44 TPD52 ADGRB1 PGRMC1 SF3A1 CTSC KRT6B COL14A1 C4BPB KIAA0319 LAMA4 GASK1B MFRP HSPA13 CSF1R RAB1A COL6A1 ITIH1 GPLD1 FCGR2A AP2A2 KRT26 SFRP4 CHAD SAA2 CDH4 PIGR BTD ICAM1 DCC CNTN2 ENPP5 GINM1 APP TF PTPRG DEFA3 PLXNB2 SRPX MDGA2 GPR158 EXT1 CACNA2D2 PCSK2 TMED4 PPP5C ECM2 EMILIN2 BLVRB MT1G PLTP NEU1 GFRA2 SIGLEC14 C7 NXPH4 DES CD81 APOC2 CLIC4 CD14 CAMK2D GOLM1 NPTX1 OGN S100B TWSG1 HSPB1 OXT DSG2 LTBP1 EPDR1 GPC1 WFDC2 HSPA1A CTBS SLITRK1 GPX3 MMRN2 MANEAL RGMB HABP2 APOC1 TYRO3 CSTB SDF4 ENO2 SEMA3B DCN KCTD12 CBLN2 PGK2 CHST12 VAMP2 APOB ALDH1A1 NCAM2 LRP11 RMDN3 MT1E VNN1 TXNDC5 CACNA2D3 DNER RAB1B C16orf89 TREM2 CYRIB PRELP C1QB CFB PAMR1 PCSK1N ASTN1 ENPP6 KIAA0319L NUCB2 NTNG1 F13A1 POFUT4 TAGLN CDH22 SOD3 GMFB CPAMD8 OPCML TPI1 SLC38A10 SEMA6C FGG SEMA7A F11 LGMN ALB C2 TMSB4X POMGNT1 POTEE LTF FN1 ICAM2 MMP14 ADAM11 SIAE SUSD5 GDA ALDOC CST3 EFEMP1 CNTNAP2 TXN ACYP1 SLC39A10 HSPA5 NICOL1 SERPINA3 ACTA2 ADAM23 SH3BGRL3 C3 YWHAB NFASC PROC EPHA10 SKP1 CARTPT LAMA5 CEMIP SLITRK5 AGT IGFALS SERPINA1 ESD SERPINI1 HAPLN2 KDM2A SORL1 AMBP ENO1 CYCS CLSTN2 PGLYRP2 EFEMP2 HS6ST2 PGM1 C1QTNF1 ADAM10 NRXN2 LSR CLASRP NDRG2 CALB2 SELENOF COL4A1 PIANP PEBP1 CEL GDF11 TPM2 TAGLN3 ST8SIA5 POTEI POSTN HSPA9 ATP1B2 GZMH LDHA IFNAR1 COL3A1 AHSG MRC2 VAPA PNOC VMO1 GALNT17 ADIRF UBQLN1 CDH11 ABCA2 CNTN3 YWHAZ APOA1 PLEKHB1 HBD BGN CRB2 FCGR2C TMSB10 GALNT13 SQSTM1 RNF13 IFNAR2 DIPK2B CSPG5 NSG1 NLGN2 FAIM2 IL1RAPL1 TAFA2 NXPH1 SNCG NDST1 GALNT6 PCDH10 JCHAIN SOD1 RTN1 ING2 PRRG1 MT1X MAN2A1 CUTA CBLN3 ADM NPC2 SLC6A1 PLOD1 SCG2 LRP8 SCN2B FCGR3B TFPI MST1 HSPG2 CLN5 PRKCSH MFAP4 KRT5 POTEF LRG1 HS6ST3 MAN1C1 CFHR1 C1R FAM171A1 DKK3 WSCD1 PROCR SNED1 HBZ NRP2 ADGRB2 CD200 EPHB2 SPINK6 CRISPLD1 LRRC4 SCUBE2 CETP HS6ST1 COLEC12 AJAP1 LAMB2 SLITRK4 FGA GRB2 GSN CDH15 SHISA8 GOLIM4 PROZ NLGN1 GALNT7 CHIT1 APCS C1QC MT1H CCDC126 SELL KRT14 C1QTNF4 ABCB9 LAMA2 C1S KLK6 PLXNB3 CD9 SLIT1 USH2A LRIG2 PPIC MARCKS CTSD CD320 NQO2 YWHAE LAMP2 EPHB6 SERPIND1 COL28A1 ECRG4 CBLN4 CDH1 ST6GAL2 HYOU1 CHRDL1 ORM2 GLO1 PLG SAA4 PAPLN FMOD SERPINA6 CADM4 PI16 MERTK PRAP1 LUM NPEPPS HDHD2 UBC SERPINA10 NELL2 ITIH3 CD93 VWF ACTBL2 TNNC2 METTL18 CDH10 MGAT2 VWA1 FBLN7 SLC39A12 SCN3B NCSTN NEGR1 PPIAL4C ITIH4 TGOLN2 C1QTNF5 LOC102724971 SERPINA4 IGFBP5 FOLR2 PRRT2 AQP4 C1RL DNAJC3 HBA1 DPP3 AKR1A1 ACE CD163 CXADR LYNX1 SEMA3G GPC4 LTBP4 FRRS1L INHBB PLGLB1 HEG1 TMEM132E VWC2 SOD2 NCMAP ISLR FAM20B F12 TUBA1A FAH ATF6B APOH C5 MIA3 B4GAT1 DMXL2 MANSC1 GRN PCDHGC5 F13B MSN ITM2C ADAM22 COL21A1 SST PALM CAMK2A PTPRD PDIA4 CCK IGSF8 KITLG SLPI KRT28 MYDGF SERPINE2 CPB2 PRSS1 GDI2 BDNF C1QTNF3 MOG ACAN C8A CFHR2 DTD1 CA4 PRSS2 EFNB3 PTPRZ1 PLA2G15 MXRA8 CDH7 PRNP WBP2 CD5L TNFRSF21 AXL ACTA1 BCHE COL6A2 MLEC COL15A1 FSCN1 SCG3 ADGRL3 CHGA FCN3 WFIKKN1 DDB1 GOT1 C6 L1CAM SLC34A3 KRT27 ITIH5 NAGLU CBLN1 CAT HYI CNR1 YWHAG MATN2 IGFBP3 DIPK1C ADA2 GAP43 VCAN TNR AMY2B JAM3 PRCP CYTL1 TUBA1C RAD23B CHL1 TRHDE COL18A1 FUCA2 B2M FRZB PZP PDIA6 UBE2L3 EGFR SMPDL3A NPTX2 UBE2V1 CD99L2 STAB1 NCAN SERPINA5 PTPRF NECTIN1 QSOX1 PTPRM PLXNA2 CTSB NAXE CNTNAP4 C8G ITGBL1 VGF CD44 ALDOA ICOSLG SCUBE1 FABP3 PDGFRB SPON1 MDH1 TBCA PCDH7 GGCT LAMB1 A1BG HPR PAM C9 HPRT1 ST8SIA3 PTPRR ACYP2 SEMA4C SHBG SORCS1 ANGPTL7 MYOC IDS LYZ UACA TMEM132C PGRMC2 SEMA3C BLMH LAMC3 SNCA SERPINB1 KNG1 A4GALT PPIAL4G PDGFA GRIA4 NPPC PCP4 CXCL16 GM2A WDR11 KLKB1 UCHL1 TNXB FBN1 SLC5A5 CPD RNASET2 KRT12 VSTM2A ALCAM UGT8 NPDC1 PON3 CLEC11A DSC2 TGM4 CDKL1 CTHRC1 XYLT1 GOLM2 ITGA7 FAM3C SEMA4D SYT7 PLGLB2 UNC5C SBSN NEO1 CBR1 MGAT5 S100A1 PCDH8 EPHA7 CDH20 ACTG2 RTN4RL2 PLD5 CPB1 PTPRN2 APOF CNTNAP5 ADAMTS4 PRDX1 PGK1 ADAMTS2 NEDD8 RTN4RL1 TMEM132B OLFML3 VTN CA10 B4GALNT1 MT1A THBS4 CALB1 FSTL5 SPINT1 FGFR2 C4B ASPH XXYLT1 TTR NRXN1 GALNT15 KIAA1549L SCGB1A1 SERPINA7 RAB35 ADGRL1 DDAH1 SCG5 CLSTN3 ATP1B1 NPM1 CADM1 GLRX GAA METRN APOA4 DOCK10 CNTFR CANX MIF COL12A1 CRISP3 RNASE1 C1orf56 SORCS2 LILRA2 SORCS3 HJV LDHC TMPRSS13 TKT MEGF8 LRRN1 CA11 PON1 SELENOM GAS6 EMILIN1 LDHAL6A SCRG1 TIMP1 HLA-DRA TRIM3 EFNB2 VAT1L ARMH4 TEX15 IL6ST NBL1 CGREF1 PPIAL4E IGFBP7 CENPF CLUH HEXA TMEM25 CA1 ADGRB3 ROBO1 CPN1 MAN1A1 LINGO1 DLK2 NCAM1 MPZ PLXDC2 FETUB GNPTG F10 PCDHAC2 RELN S100A7 HAVCR2 PCSK6 SH3BGRL PLD3 MMP2 CDH9 CPVL EFNA3 CELSR2 C4A ABHD14A RTBDN SRGN GNRH1 OLFM1 CHST3 RPS27A MEGF10 EPHA4 PLXNB1 TNC NTRK3 XAB2 PSAP COL1A2 YWHAH C4BPA CNTN6 CHI3L1 NRN1 SPOCK2 BCAN PLD4 MGAT3 APOM PVR CD99 HPX ANGPTL2 SYT1 FSTL3 GSTO1 KRT24 LGALS3 PCDH1 JAG1 VSTM2B OAF GSS PCDH17 GBA1 RARRES2 C8B SGCE SEMA6A HTRA1 TAC3 OMG TMSB4Y PLS1 PCDHGC3 APLP1 EFCAB14 CDH13 PTPRJ CRABP1 TALDO1 HSPA2 CPE GANAB FOLR1 FAP EXTL2 APOC3 CPXM2 QDPR PITHD1 VSIG4 SLC3A2 WFDC1 CHI3L2 CPN2 SIRPA CDH5 SERPINC1 PIK3IP1 FGFR1 IGLON5 NTRK2 LGALS1 GPNMB CNTN1 TIMP2 BCAM ENPP2 KRT18 CRTAC1 HP LMAN1 RTN4R ABI3BP COL5A1 STK31 PARK7 CST6 PPT1 WDR1 PTPRN CAMK2B NGFR LYVE1 PDYN KLK11 CRYM NSF XPNPEP1 TPP1 KIT NID1 KRT9 TXNDC17 LCAT FABP5 FKBP1A TPM1 PTGDS CXCL12 FBLN2 PLXNA1 COTL1 CFL1 CSF2RA CKB PRDX4 GAPDHS PCOLCE ENPP4 TAC1 CDH8 PGLS ESAM HGFAC KRT10 VCAM1 DRAXIN PHLDB3 SEMA4B ORM1 PRSS23 MAN1B1 GALNT1 LFNG FSTL1 FLNA SMOC1 CP ATOX1 SPARCL1 PRKAR1A ECM1 SCN4B GOT2 CADM3 VCL GSTP1 RCN1 TMEM132A DNASE2 COL1A1 ALDOB LAMC1 OMD MDH2 AGRN ANXA2 PLXDC1 CDH6 MT2A GPR37L1 MXRA7 F2 MAN2A2 PPIA THBS1 CLUL1 B4GALT1 PRG4 AFM EDN3 HAPLN4 NPY TMCC1 NPTN TNFRSF12A CFP MDGA1 HK1 PSAT1 SEMA3A PROS1 COL4A2 FAT2 NUTF2 PCDH9 HSPE1 S100A6 CTSZ CDH2 TPBG PCMT1 GNS ROBO4 DBI NRCAM GDI1 STX12 CADM2 SERPINB6 CD109 NRP1 AP2B1 SSC5D IGFBP2 PVALB CALR IL18BP AEBP1 ACTB CRHBP A2M TUBA1B IL1RAP GRIA2 EMILIN3 LMAN2 NOTCH2 NENF GNAS CHST15 GSR GPR37 FTH1 CPQ MAN2B1 NUCB1 MINPP1 APOE GALNT10 ACTC1 LOC102723407 HLA-G MRC1 SERPINF2 NDRG4 PODXL2 FURIN ICAM5 SYT4 IFI30 SULF2 CTSO APLP2 LAMP1 FCGR3A RCN2 AGA GFRA3 HYAL1 SMPD1 BASP1 P4HB PGAM4 CD248 LGALS3BP CTSH ISLR2 BPNT2 CCL14 ELN F5 DCD ART3 ATP6AP2 IGFBP4 ANXA5 CALM1 MGP HSP90B1 ADAMTS8 CTSS DEFA1 SEZ6L IGLL5 DSC3 NRGN DLD SMPDL3B COCH PPIB SUN3 C11orf87 MANBA KRT222 METRNL DLST UNC5D KRT16

Column: ALZ-20-6205-s004.xlsx-Sup_Table_3A-Names
Genes (1238): YWHAH SERPINA6 MSN PLXNA2 PROCR MGAT1 CPD CNTNAP4 GSN CALM1 DPP10 MELTF PTPRJ RTN4RL2 CPB2 C1QB GRIA4 B3GALNT1 ELN GAA ICAM1 THBS2 B3GAT3 SHISA7 MFRP FCGBP IFI30 CLEC11A FGB CP STAB1 GALNT10 WSCD1 IL1RAPL1 F11 SMPD1 B4GALNT1 CD248 CFH LTBP1 FLNA SEMA4C PLBD2 GALNT13 CADM4 ORM1 SST ANGPTL2 CETP FGL2 SPINK1 YWHAB EPHA10 GINM1 RELN CTSB B4GALT1 CHIT1 EFNB2 MANSC1 MAN2B1 IL18BP ENTPD6 COL1A1 ENPP4 CA11 APOE GLOD4 B2M SKP1 NXPH1 APOA1 GALNT2 FUCA1 PTPRR BASP1 MYDGF PCDHGC5 MEGF9 CLASRP TXN VASN CCN2 ADIRF HEG1 AGRN OXT GDI2 MANBA PEPD ST8SIA3 CDH8 GASK1B NENF BST1 PLXNB1 LGALS3 ABCA2 ASPH RPS27A EFEMP2 ORM2 ATP6AP2 PCOLCE NUCB2 CNTN6 TUBA1B HSPA5 MIF PPIB MFAP4 ABCB9 S100A6 CLIC4 COL6A3 NECTIN1 TGM4 SLITRK1 PLXNB2 SHISA5 PNOC PAMR1 MT3 CA10 TPM1 MSLN CNTNAP2 VWF EFNA3 TIE1 AQP4 CFB BDNF SEMA3C CD109 EPHB2 UBE2L3 ADAM11 INHBB FMOD TAFA2 VWA1 EFCAB14 DCD PON3 EIF4B CUTA SELPLG MIA PPT1 SHISA4 CRYM VCAM1 SGCE CALB2 IFNAR2 PLXNA1 GFRA3 CHAD RAD23B NHLRC3 RNASE1 THY1 ROBO2 EPDR1 FCGR2A EFNB1 C1QTNF1 DLK2 IGLL1 PLXDC2 SEMA6D NPPC CELSR2 GAS6 CCK RIDA TKT STMN1 SERPINI1 NPC2 KLKB1 ISLR2 SELENBP1 KIAA0319L PTPRT JAM2 PALM LIPA NEDD8 POTEE LFNG SIGLEC5 CTBS YIPF3 ITM2C ADAMTS1 FAM20B PIGR AJAP1 NPY LRP1 WBP2 GALNT18 SELENOP ANXA5 KLK11 PGLS CRB2 GRB2 CTSL RTN4R RNASE4 BLMH F13A1 GMFB COL18A1 GOT2 SERPINA4 MERTK YWHAZ GALNT1 FABP3 C1RL NGFR SORCS2 FRZB PRCP CNTN3 CADM1 DKK3 CEND1 EFEMP1 POTEF CFHR2 OAF NELL1 CFD TFPI CLIC1 ADM C4B CNTN2 FN1 HAPLN2 NOTCH3 MGAT3 LAMB2 SPOCK2 APOL1 EMILIN1 GDI1 HGFAC PPIC TMPRSS13 F9 NPDC1 SPOCK1 NPTX2 NPTX1 ANXA1 CAMK2A THBS4 VNN1 APLP1 CACNA2D2 ARHGDIA SEMA3B SPINK6 PDIA3 PRG4 C6 CBLN2 CD99 PEBP1 INPP5D JCHAIN ADGRL1 LY6H NEFL UNC5D KRT10 ADAMTS2 MEGF8 KRT18 GABARAPL2 PSAT1 CAMK2G HFE CARTPT CHST10 LTBP2 PPP5C KRT5 CDH5 APOB LRTM2 TGFBI COMP EPHB6 MMP17 CHI3L1 BCHE CAMK2B MDGA2 CTSV POTEI SEMA6A CACNA2D1 MT1B LRRTM2 SORCS1 CDH7 NCAN GSTO1 DGCR2 STK31 IFNAR1 AXL ZNF648 PRSS1 PEBP4 ADGRB2 AMY2B FGA SLC39A10 ROBO1 GLG1 MAPT SAA1 SERPINA1 EXT2 C1QC C9 UBQLN2 TIMP4 CNR1 HSPA13 APOD ITIH4 CPVL PLD3 CSF1 TNFRSF21 DNAJC3 GGCT CFHR3 PRDX6 SEZ6 PLXDC1 COL15A1 CHRD SEZ6L2 NRP2 CA2 PTPRK SLITRK5 SYT1 CTSO CD59 ACE CD320 LDHA PLOD1 SEMA3G GLO1 GOLIM4 MT1F ATP1A2 IGFBP3 SNCG RELT F12 METTL18 ULBP2 NRP1 TPM2 DDT LAMP1 JAM3 HPR MAG ANGPTL7 COL6A2 CADM2 SERPINB1 UBA52 GOLM2 HS6ST1 PREP SORL1 SHISA6 CHGA TPBG IGFBP2 CNDP1 CTSK AGT C1QA CHST15 ACYP2 ACHE PITHD1 FAT2 EPHA5 WFDC2 C1R CNTNAP5 ZP2 HBD CTSC ALDH1A1 ALB HTRA1 PROZ CRISP3 PTPRD TPST1 PROC NCMAP TMEM132C DPP7 VSIG4 EPHA4 ATP1B1 LINGO1 NTNG1 NRXN2 ST6GALNAC1 CDH18 SEZ6L TMEM132E HAVCR2 IGFBP7 LRRC4 DMKN CLSTN3 PRAP1 FOLR1 CRISPLD1 LUM CDH22 TXNDC5 CHI3L2 CLN5 LSAMP MT1H MAN1A2 PDGFB HDHD2 MYOC MDK SNED1 GSTP1 LTA4H SORT1 FAM20C SIAE PRRT2 FOLR2 PLG LAIR1 VCL MAN2A2 APOM MEGF10 SERPINA3 KCTD12 MMP2 GALNS WDR11 SLC3A2 IL1RAP CEL FAIM2 EGFR NRGN SCN2B ADAMTS8 DTD1 FAM171A1 PTN COL6A1 PRNP CD5L MSTN SHBG ICOSLG GAPDH SLC39A12 NRXN3 SLC5A5 GZMH PRDX5 NUTF2 HSP90B1 NBL1 AKR1A1 PAM ROBO4 OMD CNTFR SERPINA10 TBCA TIMP2 MDN1 VAPA GM2A OGN GALNT16 PGRMC1 STC2 ECM1 ACTB SORCS3 DMXL2 MDH2 RNASE6 PLGLB2 METRNL KIT SLPI HK1 CAMK2D NAGA ATRN COL14A1 SELENOF LAMA5 SPON2 PCDH9 HEXA LTBP4 HSPB1 KRT1 NPTXR MLEC PLTP BCAM ADAM15 APOH VIM LAMC3 SPINT2 AMY2A QSOX2 DOCK10 LAMP2 ADAM23 RCN1 PLA2G15 PCDH1 GOT1 APOC2 CLMP CDH2 S100B PDGFRB TGOLN2 C8G APOC1 WDR1 ACTG1 BGN GANAB AEBP1 GDA SRGN APOA2 SMPDL3B RTN4RL1 DCC MMP14 AKR1B15 ATF6B RNF13 PRKCSH PTPRF XYLT1 ART3 MPZ CFL1 ARSA KNG1 CYTL1 MXRA8 SCN4B C5 CCL14 TAFA5 CNTN4 CNTN1 GALNT15 ESAM TXNDC17 NEU1 NTM TAGLN SERPINF1 PRELP OLFM1 FITM1 ENPP2 IMPA1 PCSK1N GPR158 CTSA GBA1 PRDX4 APOA4 TMEFF1 MT2A PCSK9 LGI1 GNPTG LCP1 PCSK2 KRT9 TWSG1 GDF11 FSCN1 TF DAG1 JAG1 ASTN1 FSTL3 BMP1 NLGN2 QSOX1 CANT1 LRP1B FAM3C RECK MGAT2 COTL1 VGF C3 DLD NCSTN IGSF21 CPB1 PTGDS NID2 METRN PHLDB3 OPTN NSF S100A4 VCAN LGALS1 IGF2 LSR HYOU1 CPXM2 OLFML3 USH2A PCDH10 MAN2B2 MRC2 CAT COCH CADM3 GALNT7 AFM SEMA7A MCAM KIAA0319 CFHR1 RNASET2 CPAMD8 GGH NDRG2 RBP3 AZGP1 COL12A1 A4GALT PSAP ATOX1 ANXA2 FRMPD1 OSCAR NTRK3 GSS PGAM1 COLEC12 ACYP1 PTPRZ1 B3GNT9 ITIH1 SIRPG CTHRC1 F5 TMEM25 POFUT4 COL1A2 EMILIN3 LGALS3BP CTSH HBA1 CTSF RTBDN CD44 MT1G CHID1 FAH ADAM28 CHST12 CYCS C2 GALNT6 SIRPA UCHL1 ENDOD1 IDS CLSTN2 CDH9 MT1X ACTBL2 L1CAM CHGB AP2B1 HPX EFNB3 CALY COL5A1 PCYOX1 LYVE1 B4GAT1 LCN2 DSC3 NEGR1 PGM1 TNC BPNT2 RPN2 ICAM2 ANG GNAS MAN1A1 MDGA1 VMO1 TMSB4X ITIH2 FGG ENO2 ARMH4 PTPRM HS6ST3 APLP2 NXPH4 SCG5 RARRES2 RNASE2 SH3BGRL PCDHGC3 MINPP1 SAA4 SLC38A10 CGREF1 PLEKHB1 ASAH1 MDH1 A1BG C1S SEMA4D HBB ITGBL1 CD55 FAP DPP3 C4A ISLR HEXB TMSB4Y ADGRG1 BLVRB VTN CLEC3B FAM234B SEMA3F WFDC1 CSPG4 CFI EHBP1L1 NICOL1 FGFR1 POMGNT1 TFRC ABI3BP SEMA6C C11orf87 FBLN5 PZP FCGR3A OMG PCP4 DBI SLITRK4 CD81 CD9 CST6 CXCL16 TPI1 PLGLB1 UACA TPD52 NDRG4 TAGLN3 TTR TYRO3 FSTL5 LAMA4 PDGFA BCAN PCDH8 FUCA2 NUCB1 NPTN TRHDE CSF2RA TNXB PRRT3 SUN3 CDH4 CPM MT1E PIK3IP1 HYAL1 SCUBE2 FTH1 HSPG2 SCG3 NAXE XXYLT1 PLXNB3 SPON1 NRXN1 LDHB SELL SERPIND1 C1orf56 CBLN1 FCGR2C MB CRELD1 NDST1 MIA3 CD163 ATP6AP1 CD99L2 PCDH7 TREM2 SNCA APP CDH1 TALDO1 HPRT1 CRTAC1 CBLN3 SCUBE1 GPLD1 VSTM2A FURIN MGP PRDX1 NEO1 NID1 COL21A1 CACNA2D3 PDGFD MT1A GPC4 FBN1 F13B DLST A2M SPARCL1 MATN2 ACP2 FREM2 DNASE2 ERP44 COL4A2 KRT14 NELL2 HSPE1 SUSD5 SOD1 FBLN2 C16orf89 SEMA4B BSG CA1 S100A1 FBLN1 C4BPA DIPK2B ITIH3 ERBB4 WFIKKN2 LAMB1 PI16 PON1 KLK6 PRRG1 EXTL2 NSG1 LRP8 UGT8 ADGRB1 LRP11 SYT2 LGMN GRN APCS NRCAM CDH20 ECRG4 C1QTNF4 RGMB UQCC4 CPN2 UBC NLGN3 COL4A1 RCN2 LYZ ENPP5 EXT1 BMP6 HP COL3A1 KRT16 SIRPB1 PIANP GOLM1 MOG ALDOA LOC102724971 MMP11 P4HB PGK1 ESD ENPP6 KITLG LMAN2 TEX15 PTPRN PGLYRP2 SSC5D CXCL12 PDYN SPOCK3 ADGRL3 HSPA8 TNFRSF12A ABHD14A PDIA6 TNFRSF1A GPI DIPK1C IGFBP5 NLGN1 OPCML TIMP1 SERPING1 SDF4 GPNMB LDHAL6A LRRC4B PCDHAC2 CALB1 DDB1 PARK7 PRDX2 SFRP4 CKB FGFR2 ANPEP SLIT1 QDPR SCRG1 LAMC1 PLOD3 CTSD CDH6 RBP4 IGSF1 GPR37 ENO1 SPRING1 SRPX CDH13 ERAP1 CDH15 GPR37L1 CD93 UBB NFASC CCDC126 MANEAL FBLN7 CENPF SOD2 CCER2 C8A IGFBP4 SH3BGRL3 EPHA7 MARCKS GSR YWHAE PTPRN2 FETUB TMEM132B SERPINF2 F10 TAC3 SMPDL3A C1QTNF3 TMEM59L NAGLU MGAT5 FCN3 TMSB10 IGSF8 PVR PFN1 CDH10 CLUL1 PAPLN YWHAG CFP OLFML2A SERPINC1 GC LRG1 LOC102723407 HAPLN4 RMDN3 GPC1 ADAM22 COL28A1 CHST3 ADAM10 GAP43 TMEM132A SEMA6B BTD AHSG PCSK1 GLDN CACHD1 ALDOC PRSS23 APOC3 XAB2 FRRS1L FGFR3 CLU SHISA8 CBR1 QPCT C1QTNF5 GALNT17 PDIA4 CYRIB ST8SIA5 CXADR ADGRB3 NOTCH2 SQSTM1 TAC1 PODXL2 FKBP2 NRN1 PKM RGMA GLRX CHRDL1 MAN1B1 EMILIN2 DDR1 KLK7 TNR ICAM5 TMEM132D TMED7 CLSTN1 DPP6 LCAT SPINT1 GNS THBS1 PROS1 LDHC CST3 LRIG2 ECM2 DCBLD2 FSTL4 TPP1 VWC2 AMBP S1PR1 MRC1 EDN3 SERPINA7 SHH IGFBP6 CBLN4 NTRK2 GRIA2 CEMIP SPARC SIL1 CRABP1 MMRN2 PBXIP1 FSTL1 FAM174A DPT IL6ST APOF CTSS CSTB CTSZ CD14 IGFALS CALR OLFM2 VSTM2B LILRA2 ACACA VAMP2 ADAM9 CSPG5 GPX3 MFGE8 PTPRG DSC2 SLC6A1 EIF4G3 CA4 HABP2 DCN SCG2 PLD5 SOD3 MXRA7 RTN1 SERPINA5 CPQ SIGLEC14 NCAM2 PCSK5 ITM2B SULF2 SCN3B CDH11 LYNX1 NCAM1 STX12 KIAA1549L DRAXIN PLD4 MST1 EFNA1 CANX UNC5B ADA2 ST6GAL2 POSTN MAN1C1 PVALB CRHBP LMAN1 AP2A2 IGLON5 SEL1L AGA PRKAR1A ITGA7 SERPINE2 C8B PCMT1 CAPG SEMA3A LRRN1 DSG2 ALCAM TGFBR3 ADAMTS4 F2 HRG C7 LAMA2 UNC5C APMAP PCDH17 GFRA2 SF3A1 PPIA CPN1 LBP SELENOM B3GNT2 MASP1 HLA-DRA CSF1R KRT2 SERPINB6 TUBA1A IGF2R TUBA1C SMOC1 MESD FABP5 ITIH5 IGLL5 MAN2A1 PENK LTF SYT7 ACAN CPE NPEPPS CHL1 C4BPB DDAH1 PTPRS UBE2V1 SPP1 CD200 PPIAL4A DNER SBSN TCN2
